Paper: PMC8617145
Gene lists read by software from the paper's tables and supplementary files (Rummagene). Names were converted to human gene symbols, whatever the organism studied; row order is not kept.

Column: 12284_2021_536_MOESM1_ESM.doc-1-Maker
Caption: The Bc**1**  Additional file 1: Table S1. Segregation in the F2 population from crossing of Bc19 with normal cultivars. Table S2. Insertion/deletion (InDel) markers developed for fine mapping of the Bc19 locus. Table S3. Primers used in qRT-PCR
Genes (5): C2, C3, C4A, C5, C6
